Gene lists read by software from the paper's tables and supplementary files (Rummagene). Names were converted to human gene symbols, whatever the organism studied; row order is not kept.

Genes (20): CCR7, CCR9, XCR1, CXCR4, CCR6, CCR2, CCR5, CXCR1, CCR1, CXCR5, CXCR3, CX3CR1, CXCR6, ACKR3, CCR4, CXCR2, CCRL2, CCR10, CCR3, CCR8
Column: sm20001-0003.pdf-2-Unnamed_0

Paper: PMC4184711
